Paper: PMC9149004
Gene lists read by software from the paper's tables and supplementary files (Rummagene). Names were converted to human gene symbols, whatever the organism studied; row order is not kept.

Column: Data_Sheet_1.DOCX-1-Gene
Caption: one was judged as male by the Chromosome Analysis Suite software for unclear reasons (**Supplementary Table 1**)  Click here for additional data file
Genes (7): APOBEC3A_B, GAPDH, BTNL3, LMF1, APOBEC3B, LPA, APOBEC3A

Column: Data_Sheet_1.DOCX-2-Gene
Caption: one was judged as male by the Chromosome Analysis Suite software for unclear reasons (**Supplementary Table 1**)  Click here for additional data file
Genes (9): FASN, GPD1, APOBEC3A, GAPDH, CD36, SCD, DGAT2, FDPS, CPT1A

Column: Data_Sheet_1.DOCX-5-Gene
Caption: one was judged as male by the Chromosome Analysis Suite software for unclear reasons (**Supplementary Table 1**)  Click here for additional data file
Genes (15): CHSY1, IL1RAPL1, EYA2, SPATA6L, BTNL3, FHIT, PPP2R3B, LMF1, DPP6, NTRK1, EXT1, KRTAP9-7, MALT1, LPA, PREX2
